Gene lists read by software from the paper's tables and supplementary files (Rummagene). Names were converted to human gene symbols, whatever the organism studied; row order is not kept.

Genes (6): FGF21, GPX4, ACTB, FGFR1, CCL5, CXCR3
Column: spectrum.02769-25.nxml-TABLE_1-Gene

Paper: PMC12772323
